Paper: PMC10091192
Gene lists read by software from the paper's tables and supplementary files (Rummagene). Names were converted to human gene symbols, whatever the organism studied; row order is not kept.

Column: Supplementary_Data2.xlsx-GSE55092-DERs-Unnamed_1
Caption: groups with a cutoff value of |log2 FC|>1.0 and FDR <0.05 yielded 1,183 DERs (**Table SI**)  Supporting Data
Genes (1102): DLGAP5 C11orf96 LURAP1L MYC C17orf75 CYP39A1 ASPA AKR1C3 ALAS1 PRR18 CFHR3 AGTR1 BCHE SLC6A2 MTFR2 TMPRSS2 MCM2 ACOT1 HHIPL2 CD69 ACSM2A CENPW PDLIM5 TKT KLHL23 TRIM15 APOF CREM EID3 SCNN1A COL4A5 FOSB SDSL PLAC8 GINS1 CENPE SIK1 ITGA6 CD14 PTP4A1 SRD5A1 TTC39A SLC13A5 CYP2J2 GAGE13 COG2 HSPB1 PTH1R CFAP263 BEX2 APOC3 ERRFI1 MFSD2A AADAT LIN28B CDC7 KIF20A DBH ADK BMPER GYS2 NPY1R CFD NT5E ORM2 KBTBD11 KCNN2 SPON1 ACOT12 GLYAT NEIL3 DLG5 ITK ESM1 EIF4E3 C6 PTTG1 GADD45G HABP2 TTC39B TP53TG3 ANGPTL6 SSX2 CXCL2 RBM24 HRCT1 CISH AMIGO2 ASS1 CRIPTO INTU PLD1 ABHD15 FOXO1 IL7R SNTG1 CLIC6 ZIC2 PCDH17 ZNF385D TBX3 IL4R FAH RND3 AGXT2 CDC25C ACKR5 IGF1 SP5 BACH2 NUP37 N4BP2L1 CCL14 LUM RASD1 PRLR SLC38A6 KRTCAP3 PEG3 CNDP1 NEK2 CLYBL RASGRP1 HEXA MSH5 NTM CYP3A43 MT1E CEBPD TARBP1 TSLP ZG16 GAGE1 RDH16 FKBP11 CLRN3 STK39 SLPI FBXW10 CPS1 ZFP41 HSD17B2 HSPA4L TMEM64 IL18RAP CD9 FEZ1 KIAA1671 SLC7A11 MSH2 KCNS3 SLCO1B1 C8B DLC1 SLC1A4 CHST4 CCDC77 DEPDC7 POPDC3 ACSL6 ATP6V0E2 FAM149A HGF TP53I3 LIPG ARRDC4 ANXA10 KLRB1 NUF2 FGA LTAP1 CYP2D6 RAB25 MRAP2 AMOTL2 BRCA1 ERLIN1 SMYD2 ANK3 MYH10 RUNX1 PTGIS CDK5 FAXDC2 GPR158 LYZ FLVCR1 MAT1A TRIB1 DCN DUSP1 CELF6 CAP2 SLC25A15 APOA1 CNTN4 HMOX1 ARHGAP44 RFTN1 FCGBP NAT2 GREM2 CCL5 SRD5A2 THBS2 ODAM SERPINA6 COL14A1 RHBG FAT1 TRAM1L1 TMED6 PLCXD3 TMEM164 ZFP36 CD5L PXDC1 TTC36 ACADL FCGR2B REEP6 APOBEC3A FOXM1 PCSK5 PPARA DTL EPCAM MARCO SLC10A1 LPL PSMD4 TCEAL2 ACSM3 IER2 CLDN1 TPR SF3B4 BMP5 SDC4 CDKN3 PCDH9 DOCK8 CCL19 GREB1 MT1F SLC26A6 PTPRN2 CDO1 TRIP13 ZDHHC11 ART4 CETP VIPR1 COL24A1 CENPU TMC5 SLC41A2 LRFN5 MMP12 SEBOX GCDH BGN RAB20 MTHFD1 SDCBP2 HMMR GPT2 EGR1 FCN2 CSRNP1 CXCL9 AURKA LSR NAAA LYPLAL1 PCDH18 PODXL PLEKHH2 SLC45A2 CA12 KLHL15 SPRY2 ASL SDS P2RY13 AHSG SLC22A11 LONP2 EML6 SQSTM1 ITIH4 SPC25 NME1 LIFR PIK3C2G FDX1 RCL1 GCNT3 ID4 DCPS RGS2 OTC MAGEA12 ANGPTL4 CCDC71L STEAP2 THBS4 KIF15 RIPK4 GGT5 ESR1 PRKAR2B ANO10 MCM3 SPSB2 AMDHD1 BUB1 MS4A6A FXYD1 EPHX2 TNFRSF17 DMGDH BLNK PHYHIPL GJB2 VNN1 ZFP1 FANCI KLKB1 LY96 TSPY1 ETNPPL VLDLR PIR GCH1 E2F7 PSPH MT1X UBD GNE SMPX CCBE1 A1BG KLF10 COL6A6 HBA1 GLDC PANK1 SLC22A4 FERMT2 HJURP CCNB2 RSPO3 CLTA ID3 COX7B2 GOT2 SRPX TNIK EMILIN1 CYP3A7 BEX4 CFH GPX2 GIPC2 SOD2 ACSL1 CCL4 EHD3 PGLYRP2 ECM1 SPAG1 HBB OIP5 JUN FLRT3 TOX3 CHI3L1 PROZ CYP3A4 PLG EMB KRT7 HRG NIPAL1 ZBTB21 SULF2 PNP SLC16A2 MXRA5 SLC26A2 LECT2 MT1H ASPN CXCR4 DHODH ZWINT MACIR SERPINA3 TALDO1 SGK1 GSTA1 RBP7 DOCK3 PTGFRN FHL2 RUMY1 REG1A CDC20 LHX2 DUSP2 C1orf162 CCDC3 RGS1 GADD45A THBD SERPINA5 DUT MAL2 ZNRF3 DAPK1 LYVE1 SULT4A1 GSTA3 OGDHL SACS UBE2C F3 DTX1 CYP2A6 UGGT1 SULT1C2 MUC13 SPARCL1 MGLL ABCB4 MATN2 LEAP2 TSPYL5 PPOX CTHRC1 CYSTM1 CDKN2C AVIL DYNLT5 CPPED1 COL3A1 ARHGEF37 CHST7 MAGEC1 ATP2B2 GHR GPM6A MAGEA1 NPC1 TMEM71 NLRC3 NDC80 GLT1D1 FERMT1 RAD54L GCGR NEB SLC16A4 C7 ALDOB MYOM2 DKK3 ETS2 GZMK EZH2 LRP4 CRIP3 MAFG PAGE4 PRNP BAG2 FAM110C SOWAHA RAD51AP1 CXCL6 BUB1B RAD54B ZFP3 PROM1 CDCA5 FTCD TLCD4 SPA17 IL1RN SHBG LONRF2 UGP2 EME1 ANXA3 FAM169A POLQ ABLIM3 CD1D ARG1 NNMT ACADSB NPL TOP2A EFNA4 SERPINA7 CPM MBNL2 DACT1 SPINT2 SPINK5 G6PD DSEL CH25H KMO BDH2 SC5D SLC19A3 TBCE CDKN2A DPF3 KAZN NRCAM ANGPTL1 SULT2A1 CDHR2 C1R LIPC EPHA2 KIF23 ENO3 GDF15 KCNH8 SAPCD1 APOA5 TULP3 SPTA1 WNT5A LY6E ARMCX3 DSE ANKFN1 SLC38A4 CYP2B6 HAO1 KNTC1 HTATIP2 MRC1 C12orf75 TMEM45A NDRG2 OSR2 PAPSS2 RDH12 CLGN CYP4F2 P4HA1 ECT2 CXCL14 THSD7A PON3 F9 MEST TMEM154 ADRA1A RBP4 TOMM40L SOCS2 SAA4 TSPAN5 SLC22A1 TTR PAIP2B POU2AF3 ACAA1 GADD45B SERPINA1 CHRDL1 DIRAS3 MPC1 SLC2A9 GJA1 HTR2B TNFSF4 CDC50B GNMT EFEMP1 ADH1A SMAD7 APOL6 REG3A COL7A1 CD8A BASP1 BHLHE22 TMEM178B CCDC170 GAGE10 STOM CDA GNAI1 TJP2 GPHN HMGCS2 ACMSD EDNRB IRF8 CENPA PEMT GTSF1 RNF187 SLCO4C1 WASF3 UPP2 FBXO43 ISX PHLDA1 IGF2 ESRP2 VSIG4 SHROOM2 TFR2 SRGN IGFALS PRC1 ID2 CYP26A1 CYP8B1 LAMC1 IAPP SLC25A47 FABP1 F13B LCP2 ATP11C RBMY1A1 DCAF4L2 VMO1 TFPI2 FAT4 EIF5 CYP4V2 NCAPD2 TMEM106C AFM IDO2 CLEC4M EXOC3L4 DKK1 C8A ALB HLA-DQA2 KPNA2 SPP1 NRG1 CENPM STARD5 RRAGD SSX1 MUC15 IGFBP1 GPRASP1 ILDR2 ZRANB2 MCM6 APIP IPCEF1 SLC16A11 CNTN3 EGF CCL3 LRG1 KYNU ADAMTS1 ORM1 GNPAT MELK DNAJC6 ALDH3A1 HAL MAGEC2 C1QB ECRG4 ANLN HCLS1 CABYR PCK1 PON1 FNIP2 SPC24 AKR1D1 GPC3 FOXA3 FREM2 GABRP FIRRM ATF5 ETFDH CYP2C8 GPATCH2 RCAN1 IL18R1 C16orf54 MRGPRF CLEC1B SRXN1 CDK1 BCO2 XDH COL4A1 TUBG1 DEFB1 CRP CTNNA2 SULT1A1 MTR HPR SLC27A5 SORL1 FETUB IGFBP3 DUSP10 SATB1 AZGP1 BOLA2 SGCE GLUL PRICKLE1 HLA-DRA CEP55 BAMBI FANCG SLC17A9 FANCA BHMT2 E2F8 PTS PZP DUSP5 LCN2 CPN1 IL1RAP ACSL4 COL15A1 IL33 PHGDH PPP1R1A SLC51A LCAT XAGE1A PHYH PLSCR4 PLIN2 ZIC1 SLC25A20 GNAL MED25 PLAG1 MFAP4 CNGA1 MAFF HPX MBL2 DEPDC1B UBAP2L PFKFB1 SPRYD4 GRAMD1C CD302 STXBP6 GPR171 PRIM1 PELI2 CTH SKAP1 INHBE GULP1 S100A10 PRKCB COLEC10 PER1 TTC9 ORC6 PARPBP CYP4A11 CYP2E1 H2AX GOT1 DLL1 TRIM71 SLCO6A1 CCDC68 DPYS RNF43 TEK GEM ANGPTL3 SUCLG2 ARK2C ASAP2 COLEC11 SPAG4 CGREF1 MS4A7 CIDEB ANKRD55 MOGAT2 CYTIP PBK FIGNL1 QDPR ACSM1 TTK SACK1H S100A8 PRKD1 AUTS2 ZGPAT MAP2 FCN3 GBA3 SHMT1 KLF6 KIF14 EPS8L3 XK THSD1 EHMT2 CCNB1 GK SPP2 KLRF1 GGH CYP1A2 MT1HL1 TMEM200C ABCB6 ADH1B TSPAN12 TBX15 STAT4 FEN1 INMT TAFA5 STEAP3 PFKFB3 FAM133A RNF125 ALDH8A1 NQO1 FBLN5 ZSWIM5 SERPINA4 JUNB GBA1 FZD1 CPT1A ADH6 COA6 NFIL3 EVI2B DYNC1I1 NCAPG RRM2 IL10RA ROBO1 BHMT LYPD1 TRIM22 ADH4 CD109 SLC3A1 NOX4 MT1G ANG CENPK YPEL2 NR4A2 HPGD HGFAC ZFPM2 BCKDHB PRR5L AKR7A3 PRG4 FMO2 ATP2C1 SHCBP1 APOM NRBF2 SAC3D1 RGS4 UBE2T MAP2K1 SH2D1A PAGE1 CRHBP SSX3 CYP2C9 SACK1D CLEC4G HSD17B6 G6PC1 EGR3 KIF18B C1QA LGSN MMRN1 KIF11 MASP2 GGPS1 SLC20A1 GBP1 CHST9 TENM2 TPTE TXNRD1 NUSAP1 UHRF1 DHRS1 CDC37L1 ADH1C AMACR STS BBOX1 TMEM178A CFP CA2 CYP2C18 CILK1 GDA RGN SUCO OAT ASPSCR1 NFKBIZ BEX1 DNM3 MPEG1 AKR1B10 C17orf58 TRIM59 USP12 RNASE4 STAB2 ADAMTSL2 NLRP11 MCM8 DNASE1L3 S100P CAND2 DTNA MAN1C1 SLC2A2 IRX3 C1QTNF3 LMOD1 HOGA1 FRMD6 IYD FBXO21 ENAH CLDN10 KDM8 STEAP1 KIF2C CFTR MT2A CTSC SLC25A25 KCNU1 SPINK1 NAT8 PAMR1 NAV2 CKAP4 TUBE1 HP USH1C RACGAP1 FAHD2A SERPINI1 RHOBTB1 OLFML3 CYFIP2 SLC25A18 ZEB2 GATA6 FOS LRRC31 C9 MLEC C9orf152 SLC38A2 ZBTB41 FGF13 KCNJ16 SMYD3 FOXF1 EBF1 SLC15A1 CUX2 NFASC AKAP12 STIL EPB41L3 CCL2 INPP1 TCF19 SQLE SLCO1B3 INSIG1 BICC1 ALLC H2AC6 KIF4A CCNE2 SLC27A2 HAMP CYP2C19 CCDC88A FABP5 TIGD1 LRRC45 NRAS GLYATL1 GZMA EPB41L4B MT1M IL33R CACNA2D3 PPP2R2A TIMD4 FSTL5 ASPM FBP1 RAB27A RND1 GSTZ1 SBF2 UAP1 CBS IDNK TDRD6 GAD1 ZNF703 ID1 HOXA13 TRIM45 SH3GL3 LPIN2 TRIM13 CD163 NXF3 CLN8 SPATA18 PAGE2 FGFR2 FNDC5 OIT3 TMC4 KANK4 TMEM74B CXCL12 PCOLCE SYNE1 DSCC1 RFC4 ADCY1 FOLH1 LPA EPHA3 SERPINF2 CP C1RL ABHD2 SYNPO2 ZC2HC1C XPR1 A2M UNC93A SLC39A5 CCL20 HAO2 TPX2 TXN GLIS3 IFT70A ACTN2 FKBP1B ZNF280C COL5A2 HHAT MAGEA3 HPD HS3ST4 ERVMER34-1 HMGB2 TDO2 HELLS GNPNAT1 IL13RA2

Column: Supplementary_Data2.xlsx-GSE121248-DERs-Unnamed_1
Caption: groups with a cutoff value of |log2 FC|>1.0 and FDR <0.05 yielded 1,183 DERs (**Table SI**)  Supporting Data
Genes (623): GADD45A UBD RCL1 CCL19 OTUD6B NR0B2 TTC9 HAL ESM1 ACSM1 MBL2 TRIB1 REG3A PRIM1 LGSN NUSAP1 CCNB2 CRIPTO FABP1 DNAJC12 OIP5 C8B NXF3 MCM6 NQO1 PCDH9 CYP4A11 BGN ATAD2 UNC93A HPX PDZK1IP1 HEPACAM IGFALS MARCO RCAN1 GREB1 FCN2 CTNNA2 BASP1 UGT3A1 SULT1C2 DPYS ADH1B SPATA18 ANXA2 SLC25A18 SDS SACK1D ID1 CPD MND1 DAO VIPR1 HSP90AB1 DLGAP5 NEK2 CYP1A2 PTGIS CYP2C18 NR1I2 GBA3 ALDH1B1 C7 FETUB IL1RAP ILF2 CD109 POLE2 MLIP ECRG4 LHX2 RAD51AP1 ADRA1A PLIN1 CEP55 FREM2 BMPER ETNPPL SLC38A6 STK39 FOXM1 DEPDC1 UGT2A3 CIDEB RELN IL13RA2 CXCL12 SERPINI1 IL33 CSRNP1 KANK4 HBA1 ACSL4 ZFP1 ABCB4 SORL1 ADH1A MFSD2A EGR1 BAG2 TOX3 UBE2S ASPM DPT RACGAP1 PLIN2 MT1F HBB NPW TPX2 INHBE KIF23 ACSM3 TBCE CCL20 RUMY1 S100A8 FEN1 DYNLT5 EXOC3L4 CFP EHD3 RBP5 E2F8 ZIC2 PLSCR4 HSPB1 CRHBP ACKR5 DCAF4L2 RFC4 MAGEA12 ARG1 COL14A1 OAT HPD LRRN3 ACSL1 SULT1E1 CDA SLC51A KIF2C ANK3 SLC46A3 UBE2T DIRAS3 SHCBP1 ZG16 CYP2C19 TKT SLC13A5 NNMT C9 IL33R MMP12 EPB41L4B GMNN PANK1 FBLN5 TOP2A TMEM45A OGDHL SLC22A1 CDC6 CDC20 MRPS23 THY1 FABP5 MNS1 SERPINA5 CLRN3 SRD5A2 SLC26A2 ACMSD MAN1C1 SHBG IGF2 NAT2 SIGIRR HOXA13 CLEC4G ADH4 MOGAT2 SERPINA7 TBX15 RSPO3 ITGA6 HGF ADCY1 FAM133A CDC37L1 MYH4 TREH TSPYL5 THRSP PTH1R PROZ LYZ S100P RNF125 SLCO1B3 CD5L FTCD TTK SAA4 ALDOB MCM3 GEM XPNPEP2 NUF2 HAO1 CFTR EBF1 SLC3A1 COL15A1 AKR1B10 AKR1C3 RFX5 SLC39A5 ANG PON1 ATF5 SPC25 EGR3 KDM8 CTHRC1 CNTN3 ANLN NIPAL1 DIO1 CCBE1 ACADSB FLVCR1 PHYHD1 AURKA DNASE1L3 GCH1 ADH6 FOS CLYBL ZFP36 CTH OTC ID4 HELLS ESR1 DLG5 LDHD RND3 NRCAM EDNRB PRODH2 KPNA2 GPT2 DOCK8 CAMK2B KIF4A PAMR1 CCL5 NR4A2 GPR158 TTC36 EPHA2 GLYATL1 PPP1R1A BHMT ANKRD55 CXCL2 GADD45B MTTP GGT1 CYP2E1 ADH1C CLGN A1BG CYP39A1 ITIH4 CP HMGB2 ANGPTL6 GREM2 SULT2A1 CCL14 GABRE INMT ALDH3A1 APOBEC3A CHML AKR1D1 OIT3 SLC38A4 KIF11 GRAMD1C CCNB1 KIF18B APOF TRIP13 MAGEA1 GSTZ1 VNN1 GSPT2 FCN3 DBH SMYD3 UHRF1 CKS1B CENPA CXCL6 ETFDH GPR146 CETP CHST4 EPHX2 DEFB1 MCM8 NDC80 LYVE1 FRMD4B ASPA CYP2A6 CYP2C9 PGC RUNX1 SKAP1 CLDN10 STAB2 RRAGD STXBP6 CYP26A1 FOSB BDH2 TIGD1 HSD17B2 P2RY13 PAGE4 HMMR RBP7 ACADS FGFR2 LUM BCO2 KAZN CYP2B6 C8A COLEC10 FXYD1 PRG4 ADAMTSL2 SLC27A2 COLEC11 CD1D C1R ABCA8 GPM6A PZP FAM110C CDHR2 ASPN AKR7A3 TCF19 COX7B2 RCN2 PER1 PPARA CENPE PHLDA1 PTTG1 UBE2C PGLYRP2 BUB1B SRPX PRKAR2B PPBP CLEC4M ACAD11 AGXT2 CDKN3 CYP3A4 CD69 SLC10A1 GJB2 CPS1 GABBR2 NPY1R DEPDC1B SLC27A5 SULF2 ZSCAN31 SPARCL1 CDK1 SLC17A2 LIFR PLCXD3 RBM24 EZH2 IGFBP3 GTSF1 C12orf75 ACOT12 CUX2 C11orf96 TSLP TMEM154 TUBE1 MSRA TUG1 DUSP6 MASP1 PRC1 FANCI CENPW APCS MDK PEG10 KCNN2 FIRRM CFHR3 MRC1 FZD6 SSX1 CNDP1 SERPINF2 MT2A CCL2 FAM151A CDKN2C RAB26 UROC1 LCAT PROM1 PCK1 CCNE2 GABRP RBIS LIPC F9 CNIH4 E2F7 CENPK REEP6 PODXL PPP1R3B MAGEA3 TM6SF2 CNTN4 LTAP1 SMPX MT1HL1 KRT15 ENO3 CXCL14 ARMCX3 LAPTM4B SLC16A4 GLYAT SLCO4C1 PIK3C2G HAO2 DEPDC7 MTFR2 SRXN1 LPA EXPH5 GNMT TSPAN12 GHR SLC17A3 SSR2 MAMDC4 PALM3 MROH2A NPC1L1 MT1X FGA PEG3 GTF2H2C GYS2 GPATCH4 CXCL11 CYFIP2 APOA5 SLC16A14 GSTA1 CYP2C8 GPC3 HABP2 SLC22A4 EPHA3 KBTBD11 SLC26A3 KCNJ16 CLEC1B RGS2 IFI27 CYP4F2 HGFAC MASP2 TPR FCGR2B COL4A2 LCN2 HAMP RRM2 CENPU GLDC SERPINE1 SPINK1 SERPINA4 OLFML2B TEK MT1M SPP2 PRKDC H2AC11 IDO2 PLA1A ADIRF TOMM40L IGF1 ZFPM2 BUB1 PYROXD2 DMGDH STIL FNDC5 MT1H HRCT1 C6 ACADL ISX DKK1 THBS4 ZBTB41 RDH16 CCT3 ZNF320 TAF1A CYP3A43 FGF13 CAP2 MELK CYP4V2 KMO CDC7 SPP1 TDO2 DCN CPEB3 ECM1 CYP8B1 HSD11B1 CPN2 SQLE UGT2B11 MT1E LY6E DNAJC6 OLFML3 BCHE HYAL1 EML6 FAM149A RDH5 ASS1 MT1G DHRS1 PBK PBLD GCDH TRIM71 DSEL CD24 FBP1 CDKN2A MSH2 TTC39A BBOX1 DNMT3L SOCS2 ZGPAT CA2 COL4A1 ROBO1 SLC25A47 NCAPG HOGA1 ZWINT ANXA10 TP53I3 AFM MS4A6A PLG SLC28A1 PCK2 CYTIP DTL MME AADAT ALDH8A1 PLAC8 SLC25A15 FEZ1 IYD PRSS8 XK LECT2 TXNRD1 JDP2 SPRYD4 ARRDC4 KLKB1 ECT2 MXRA5 GCKR PHGDH KIF20A IER2 HPGD C1RL GINS1 FOLH1 PLVAP

Column: Supplementary_Data3.xlsx-GSE55092-common-DERs-Table_SIIA_Differentially_expressed_RNAs_in_GSE55092_overlapping_with_GSE121248; Supplementary_Data3.xlsx-GSE121248-common-DERs-Table_SIIB_Differentially_expressed_RNAs_in_GSE121248_overlapping_with_GSE55092
Caption: D. A total of 535 DERs were identified to be common to both datasets (**Table SII**)  Supporting Data
Genes (505): CFTR KIF4A GCH1 ESM1 E2F8 IL33 KIF11 MS4A6A HPGD MRC1 ADH6 MTFR2 SRPX CNTN4 FAM149A IER2 BASP1 THBS4 CIDEB KLKB1 C11orf96 GREM2 SLCO1B3 ETNPPL DSEL CNDP1 ATF5 NEK2 CDC37L1 ECRG4 CPS1 MSH2 ADH1A PCK1 GADD45B CYFIP2 HBB ETFDH ACMSD GCDH P2RY13 HRCT1 BDH2 EML6 SPRYD4 DEPDC7 CDKN2A FEN1 ISX CYP39A1 DEPDC1B ADH4 HPX ADH1B GPC3 ASPA MT1M CTHRC1 ZFP36 MELK LTAP1 DNAJC6 MCM6 COL4A1 NQO1 CD1D SLC25A47 CYP8B1 DKK1 BCO2 TBX15 EHD3 NUF2 GPT2 SLC22A1 FCGR2B CAP2 AKR1C3 ARRDC4 DBH RRM2 TTC9 CP CENPW SLC13A5 FREM2 CCBE1 CYP2C8 ALDH8A1 MAGEA1 REEP6 COL14A1 CDA AKR1B10 SPP2 NIPAL1 FCN3 ZFP1 BMPER COLEC11 GLDC UBD TOX3 CENPE RDH16 PRIM1 ZWINT RACGAP1 NDC80 AGXT2 PHLDA1 ID1 SPC25 IYD CYP1A2 MAGEA3 SLC3A1 C8B CDKN3 FCN2 AADAT TUBE1 OLFML3 PON1 PTGIS CLEC4G TSLP CENPU A1BG IDO2 CCNB2 IL33R C1RL EDNRB APOF C6 ACSM1 KAZN PTTG1 PEG3 FXYD1 RAD51AP1 PBK COL15A1 CD109 SLC10A1 DNASE1L3 PPP1R1A FAM110C DLG5 NCAPG COX7B2 FIRRM APOBEC3A ACADL LYVE1 TTK HAL EGR1 SERPINA4 ANG SERPINI1 RFC4 SPINK1 ITIH4 C1R DOCK8 SDS CTNNA2 TDO2 ANXA10 RBP7 BAG2 PCDH9 PHGDH INHBE FGF13 KIF20A ADCY1 MFSD2A HPD CYP4A11 CYP2C9 AURKA RSPO3 CDC20 EGR3 MT1E FABP5 HMGB2 MARCO RGS2 CRHBP PROZ ACSL1 UHRF1 FBLN5 MOGAT2 FEZ1 TOMM40L RCL1 REG3A CDHR2 CETP CEP55 SPATA18 TSPYL5 CDC7 CTH RNF125 HBA1 HSD17B2 FTCD C9 CLRN3 GSTA1 GEM EBF1 DHRS1 GREB1 EPHX2 DYNLT5 DLGAP5 PROM1 TMEM154 EPB41L4B CXCL14 LPA ALDOB ZBTB41 LGSN IL1RAP SSX1 CCL14 PAGE4 FGA KBTBD11 LIFR CUX2 GJB2 CXCL6 MBL2 FOS CYP4V2 BUB1B GABRP SULF2 FLVCR1 DCAF4L2 SLC22A4 IL13RA2 LY6E PTH1R KMO BCHE AKR7A3 PZP LIPC CFHR3 IGF1 CYP4F2 NNMT ALDH3A1 CYP2B6 ADAMTSL2 FGFR2 KANK4 SLC25A15 LCAT GLYATL1 CLYBL UNC93A MT1H INMT MMP12 SRXN1 PLG HOGA1 PPARA TMEM45A ASPN CCL2 EZH2 SAA4 TPX2 NUSAP1 NR4A2 HABP2 CRIPTO ABCB4 PLIN2 DEFB1 ZGPAT TTC39A ZIC2 SMYD3 NPY1R PGLYRP2 GLYAT SLC51A CSRNP1 SMPX CCL5 MT1X TEK CYP26A1 RUMY1 ESR1 CYP2C19 SULT1C2 CLEC4M LYZ NRCAM ZG16 GSTZ1 CLDN10 XK ANKRD55 ASPM SLC25A18 CLGN TBCE FOLH1 ACKR5 ARG1 GPR158 ARMCX3 BUB1 RCAN1 OIP5 CD5L BHMT IGFALS SOCS2 SKAP1 SERPINA7 SQLE HAMP PRKAR2B RBM24 TSPAN12 OIT3 SPARCL1 SULT2A1 CLEC1B COLEC10 ADRA1A S100A8 VNN1 FOXM1 PRG4 FNDC5 STIL ZFPM2 SHCBP1 SORL1 SLC27A5 OGDHL CNTN3 APOA5 OAT CDK1 GADD45A IGFBP3 SERPINA5 PER1 VIPR1 SHBG UBE2T ECM1 MAN1C1 CA2 KCNJ16 PLCXD3 ACSM3 KPNA2 BBOX1 PODXL KDM8 GRAMD1C CCNB1 HOXA13 SLC16A4 MT2A CFP SLCO4C1 ACOT12 PRC1 TP53I3 PLAC8 BGN DPYS CENPK GHR TRIP13 UBE2C FAM133A MT1G FOSB KCNN2 FETUB ANGPTL6 CDKN2C SERPINF2 HAO2 CYP2C18 TXNRD1 STXBP6 C8A SLC39A5 LHX2 DIRAS3 RND3 CCNE2 HGFAC ACSL4 SPP1 TCF19 CYP3A43 HSPB1 ID4 TKT ENO3 AKR1D1 IGF2 MXRA5 SLC38A6 MT1F MCM8 DMGDH CHST4 KIF18B STAB2 HGF SLC27A2 KIF23 CD69 DTL EXOC3L4 C7 MT1HL1 CYP2E1 TRIM71 MCM3 PANK1 KIF2C GINS1 CYP2A6 CCL20 GYS2 LECT2 CXCL12 SRD5A2 CCL19 GBA3 FANCI NAT2 ADH1C LUM RUNX1 TOP2A PAMR1 OTC NXF3 CYTIP HELLS SACK1D EPHA2 PIK3C2G TTC36 DCN C12orf75 ROBO1 TPR ECT2 CYP3A4 ANK3 FBP1 HAO1 CXCL2 HMMR AFM EPHA3 TIGD1 GTSF1 GNMT STK39 S100P MAGEA12 ANLN E2F7 GPM6A ASS1 FABP1 ACADSB LCN2 SLC38A4 SLC26A2 CENPA TRIB1 MASP2 RRAGD PLSCR4 F9 ITGA6

Column: Supplementary_Data7.xlsx-miRNA-DEmRNA-Unnamed_1
Caption: liver cancer-associated miRNAs and 505 DEmRNAs were identified, and 285 miRNA-mRNA interactions were obtained (**Table SVI**)  Supporting Data
Genes (162): CENPK IGF1 ACSL4 NR4A2 CTH RACGAP1 STK39 SRXN1 ZWINT PBK DLGAP5 IL1RAP RSPO3 HMGB2 GREM2 FIRRM SORL1 PTTG1 TRIM71 NUF2 CDK1 FOXM1 RRM2 ECT2 SHCBP1 PHLDA1 P2RY13 MSH2 DEPDC1B PODXL EGR1 IGFBP3 ATF5 SMYD3 FANCI RRAGD E2F7 ALDH8A1 ANLN EDNRB PPARA EGR3 LUM CENPE PRKAR2B TCF19 CENPW RAD51AP1 TPR AURKA CDKN2A SACK1D CNTN4 ZFP36 CCL2 ARRDC4 FOS DSEL OIP5 SULF2 AADAT UBE2T SPRYD4 KPNA2 ZBTB41 HOXA13 IL33 CDC7 TSPAN12 KAZN E2F8 PRC1 GPT2 TBCE MCM6 EPB41L4B UHRF1 CD109 ITGA6 FLVCR1 VIPR1 ZIC2 ARMCX3 TTC9 LIFR DNAJC6 EBF1 LTAP1 COL15A1 RUMY1 OAT HELLS FGFR2 ANK3 TIGD1 DTL CPS1 KIF23 GADD45A CTHRC1 DKK1 CDKN2C C1RL BASP1 RND3 TXNRD1 IER2 NUSAP1 PLSCR4 ZFP1 FGF13 RUNX1 TTK CEP55 RBM24 KIF11 CDC37L1 STIL NEK2 SLC26A2 KBTBD11 GEM GREB1 NRCAM PER1 HGF BAG2 SOCS2 ROBO1 GCH1 CCNE2 ID4 HPGD FEN1 TOX3 COL4A1 GINS1 CDC20 ID1 ACSL1 SQLE FREM2 CYTIP FBLN5 CLGN MELK DLG5 PCDH9 EPHA2 KIF20A SERPINI1 PLAC8 ACADL HMMR SLCO4C1 FAM133A CYFIP2 TRIP13 RNF125 SLC3A1 MFSD2A CA2
